Paper: PMC6383367
Gene lists read by software from the paper's tables and supplementary files (Rummagene). Names were converted to human gene symbols, whatever the organism studied; row order is not kept.

Column: v1.xml-Table_1-pg_ml
Genes (18): CCL2 CCL5 IL10 LIF IL13 IL9 CALCA IL2 IL15 VGF CXCL10 IL6 CXCL9 IL4 IL7 IL5 IL3 IL17A
